Paper: PMC7426813
Source: Rummagene, which extracts columns of genes from supplementary tables. Genes are given as human symbols even where the study used another organism, and not in the table's order.

Column: 41598_2020_Article_70820.nxml--Genes
Caption: Total RNAs were isolated from the U87-MG cell line. **1**  Sequence of primers used for Q-PCRActinGLUT1GLUT3HIF1αVEGFp16p19p21CSF1CXCL1CXCL2CXCL5TNFα
Genes (9): CDKN2D, CSF1, CXCL1, CXCL2, CXCL5, SLC2A1, SLC2A3, TCEAL1, VEGFA
